Gene lists read by software from the paper's tables and supplementary files (Rummagene). Names were converted to human gene symbols, whatever the organism studied; row order is not kept.

Genes (21): ASPA SMN1 GDNF IDS B4GALNT2 ABCD1 DDC GAD1 SGCG ARSA SGSH MT-ND4 GRN AP4M1 NGF GLB1 BDNF GAN RPE65 CLN6 TPP1
Column: 41431_2025_1978_MOESM1_ESM.xlsx-Sheet1-Transgene

Paper: PMC13634042
